Paper: PMC4963574
Source: Rummagene, which extracts columns of genes from supplementary tables. Genes are given as human symbols even where the study used another organism, and not in the table's order.

Column: DM2016-2192853.nxml--Gene
Caption: adjacent normal samples. The top ten DMRs, according to P values, are shown in **Table 1**  The list of top 10 DMRs by the P valueMESTIT1COL11A2HOXA2EYA4STK19NOTCH4EDNRBTRIM31
Genes (7): COL11A2 EDNRB EYA4 HOXA2 NOTCH4 TRIM31 WHR1
